Paper: PMC3925437
Gene lists read by software from the paper's tables and supplementary files (Rummagene). Names were converted to human gene symbols, whatever the organism studied; row order is not kept.

Column: v1.xml-Table_1-Symbol; v1.xml-Table_2-Chow_fasted_vs_re-fed; v1.xml-Table_2-HFD_fasted_vs_re-fed; v1.xml-Table_2-Fasted_chow_vs_HFD; v1.xml-Table_2-Re-fed_chow_vs_HFD; and 11 more
Genes (13): PPIB, B2M, ACTB, UBC, YWHAZ, TBP, HPRT1, HMBS, RPLP2, RPL32, RPLP0, RPS18, PGK1

Column: v1.xml-Table_4-Chow_fasted_vs_re-fed; v1.xml-Table_4-HFD_fasted_vs_re-fed; v1.xml-Table_4-Fasted_chow_vs_HFD; v1.xml-Table_4-Re-fed_chow_vs_HFD; v1.xml-Table_4-Pooled_conditions
Genes (12): RPLP2, B2M, HPRT1, TBP, UBC, HMBS, ACTB, PGK1, PPIB, RPLP0, YWHAZ, RPS18
